Paper: PMC12533877
Source: Rummagene, which extracts columns of genes from supplementary tables. Genes are given as human symbols even where the study used another organism, and not in the table's order.

Column: pone.0333024.s003.pdf-6-HNRNPU
Genes (16): B4GALNT1, CNTF, CSF1, IFNG, IL10, ITPR2, JAK1, PNPT1, RNASEH2B, SLC15A4, ST8SIA1, STAT1, TNF, TREX1, TRIM24, USP22

Column: pone.0333024.s003.pdf-8-STAG2
Genes (6): BHLHE40, CCL20, CSF2, CYP2E1, DUSP11, PCGF6

Column: pone.0333024.s003.pdf-9-IL4
Genes (7): APP, IL6, NCSTN, PTGER4, PTPN11, PTPN6, SPRY2

Column: pone.0333024.s003.pdf-11-Ige
Genes (12): CX3CL1, EIF4E, GPR174, IL33, IRF3, KLF6, MYD88, NRAS, SNCA, TLR7, TNFSF11, ZBTB10
